Paper: PMC10121712 (part 34 of 38)
Source: Rummagene, which extracts columns of genes from supplementary tables. Genes are given as human symbols even where the study used another organism, and not in the table's order.

Column: 41467_2023_37437_MOESM18_ESM.xlsx-a_Astro_geneOverlaps-ADADvsCO_ADADvssAD
Caption: sAD, TREM2, and ADAD groups compared to controls (Supplementary Fig. 5 and Supplementary Datasets **15**)  Supplementary Dataset 15
Genes (1431): AASDH AASS ABCA12 ABCA8 ABCB9 ABCC11 ABHD14B ABHD18 ABHD8 ABRAXAS1 ACADSB ACCS ACO1 ACOX1 ACP2 ACSM3 ACSS1 ACTR3B ACTR5 ADA2 ADAP1 ADCY5 ADGRE5 ADGRG2 ADHFE1 ADK ADPGK AFG3L2 AGA AGAP4 AGAP5 AGAP9 AGO4 AHCYL1 AHSA1 AIFM3 AJAP1 AJM1 AK3 AK8 AKAP8 ALDH6A1 ALG11 ALG6 ALG9 ALKBH2 AMOTL2 AMY2B AMZ2 ANAPC16 ANGEL1 ANK2 ANKDD1A ANKMY1 ANKRD13C ANKRD2 ANKRD36 ANKRD54 ANKRD65 ANKRD9 ANKZF1 ANLN ANP32E ANXA4 ANXA7 AP4M1 APBB3 APEH APH1A APH1B APPL1 ARAF ARAP2 ARFGEF2 ARHGAP12 ARHGAP35 ARL13B ARL8A ARMC1 ARMC2 ARMCX3 ARMCX4 ARNT ARRDC1 ARSD ARSG ASAH1 ASH2L ASMTL ASTE1 ASTN2 ATAD2 ATAD3C ATAD5 ATF6B ATG10 ATG13 ATG2A ATL2 ATP2B4 ATP5F1E ATP6V0E2 ATP6V1D ATRIP ATXN3 AVPI1 AXDND1 AXIN2 B3GALNT2 B4GALT4 BAG2 BAG3 BAIAP2 BANP BBOF1 BBS4 BBS7 BCAR1 BCL2L14 BCLAF3 BCO1 BDH1 BEAN1 BEST3 BICRAL BIN1 BIRC6 BLMH BMP2K BOK BRAP BRD3 BTG2 BUD13 C11orf65 C12orf42 C16orf95 C17orf100 C17orf67 C19orf18 C1QTNF7 C1orf54 C1orf56 C22orf23 C2orf92 C5 C8orf76 C9orf153 CA5B CAAP1 CACNB1 CAD CADM4 CALM1 CAMK2D CAMK2N1 CAP2 CAPN1 CAPN10 CAPZA1 CARF CASS4 CASTOR1 CATSPERE CBR3 CBY3 CC2D2B CCAR1 CCAR2 CCDC102B CCDC106 CCDC117 CCDC14 CCDC15 CCDC150 CCDC163 CCDC170 CCDC191 CCDC192 CCDC24 CCDC47 CCM2 CCN2 CCNB3 CCNDBP1 CCNJ CCNY CCNYL1 CCS CCT4 CCT6B CCZ1B CD22 CD46 CDC37 CDC5L CDH19 CDK7 CDK9 CDKL1 CDNF CEACAM1 CEBPG CEND1 CENPI CEP164 CEP192 CEP43 CEP57 CEP76 CFAP119 CFAP161 CFAP221 CFAP36 CFAP70 CFAP92 CFTR CGRRF1 CHKB CHMP6 CHORDC1 CHP1 CHRNA6 CHST15 CIAPIN1 CIRBP CLC CLDN9 CLIC5 CLPX CLTCL1 CLYBL CMC2 CMTM5 CNBD2 CNGA4 CNIH3 CNNM4 CNOT10 CNTN6 COL16A1 COL5A2 COL8A1 COPG2 COPS3 COQ10A COQ10B COQ4 COX15 COX19 COX7A2L CPHXL CPLANE1 CPNE4 CPS1 CREB5 CREBL2 CREBZF CRLF1 CRLF3 CRLS1 CRY2 CRYAB CRYL1 CSGALNACT1 CSMD2 CTDSPL2 CTNNBIP1 CTSO CUL4B CUL5 CWC25 CWF19L1 CYB5D2 CYFIP1 CYP2E1 CYP39A1 CYP3A43 D2HGDH DAAM1 DBF4B DBR1 DCAF15 DCAF8 DCBLD1 DCPS DCUN1D2 DDB1 DDHD1 DDHD2 DDN DDR2 DDX24 DDX25 DDX42 DDX50 DDX55 DDX6 DENND10 DENND4C DENND6A DERA DGKA DHFR DHODH DHTKD1 DHX32 DHX57 DIPK1C DIPK2A DIS3 DISC1 DLG1 DNAAF1 DNAAF10 DNAH8 DNAI1 DNAI3 DNAI7 DNAJA1 DNAJA3 DNAJA4 DNAJB1 DNAJB2 DNAJB6 DNAJC10 DNAJC27 DNAJC4 DNASE1L1 DND1 DNHD1 DNM1L DOCK10 DOCK3 DOK5 DOLPP1 DOP1B DPCD DPH6 DPH7 DPP10 DPP6 DPP8 DPY19L3 DPYSL5 DRC2 DSCC1 DSN1 DTWD2 DUS2 DYNC1LI1 DYNC2H1 DYNC2LI1 DYNLL1 DZANK1 E2F3 EBP ECT2L EEF1D EFCAB6 EFS EGF EHMT2 EID2B EIF2AK1 EIF2AK3 EIF2B4 EIF3G EIF3L EIF4B EIF4ENIF1 ELOVL4 ELP6 EMID1 ENAH ENDOU ENO4 ENOSF1 ENTPD1 ENTPD5 ENTPD7 EP300 EPHA5 EPM2A EPX ERG28 ERI2 ERICH6 ERMARD ESCO1 ESR1 ESRRB ESYT2 ETFA ETFBKMT EVC2 EXOSC2 EXOSC8 F3 FAAP100 FADS1 FADS2 FAM13B FAM149A FAM161A FAM174B FAM184B FAM186A FAM20A FAM227B FAM241B FAM76A FAM76B FAM81A FANCD2 FANCM FASTKD2 FAXDC2 FBXL12 FBXO32 FBXO4 FBXW10 FDPS FERMT3 FEZ2 FGF17 FGFR2 FGFR3 FHIP1B FIGN FILIP1 FILIP1L FIRRM FKBP4 FKBP9 FLVCR1 FLYWCH1 FLYWCH2 FNBP4 FOXP4 FPGS FRAT2 FRMD5 FRS3 FUCA1 FXR1 FZD6 GAB1 GABRR1 GAGE10 GAL3ST2 GALNT11 GALNT12 GAPVD1 GART GAS2 GATD3 GBA2 GCAT GCDH GEMIN8 GEN1 GGA2 GGNBP2 GHRL GIGYF2 GIPC1 GK GK5 GLE1 GLIS3 GLMN GLOD4 GLUD1 GMCL1 GMPR GNAS GNG12 GNPTAB GOLGA1 GOLGA8B GOLGA8M GON4L GOPC GOSR1 GPANK1 GPATCH2L GPLD1 GPR107 GPR135 GPR155 GPR157 GPRC5C GRAPL GRB10 GRIP1 GSAP GSS GSTCD GTF2A1 GTF2B GTF2IRD2 GTF2IRD2B GTF3C2 GUCD1 GUSB HABP4 HACL1 HADHA HADHB HDAC6 HDAC9 HDGFL2 HDHD5 HEATR5B HECTD1 HELQ HERC6 HESX1 HEXB HFM1 HGSNAT HHAT HIBADH HINFP HIP1R HIPK2 HIRA HLA-DMA HMCES HMGB1 HMGCR HMGCS1 HMGN3 HMGXB4 HNRNPL HOOK3 HPCAL1 HPR HS3ST3A1 HSD17B14 HSF2BP HSF4 HSP90AA1 HSP90AB1 HSPA1L HSPA4L HSPB1 HSPD1 HSPE1-MOB4 HSPH1 HTATIP2 HYKK IBTK ICA1L ID1 IDH2 IDH3A IFNLR1 IFRD1 IFT122 IFT25 IFT27 IFT38 IFT74 IFT88 IL17RC IL20RA IL3RA IMMP1L IMMT INF2 ING4 INHA INO80 INPP5A INSIG1 INSYN2A INTS10 INTS2 INTS6L IQANK1 IQCE IQCH IQCJ-SCHIP1 IQCM IRAK4 ITCH ITGA10 ITGAM ITGB8 ITPA IZUMO4 JARID2 JDP2 JMJD1C JMJD4 JMJD6 KANSL1L KANSL2 KANSL3 KATNB1 KCNJ2 KCTD20 KCTD9 KDM1A KDM3B KHDC1 KHDC4 KIAA0319L KIF1A KIF24 KIF27 KIF7 KLHL22 KLHL23 KLHL27 KLHL28 KLHL29 KLHL4 KLHL5 KLHL7 KMT5C KNOP1 KPNA3 KREMEN1 KYAT3 L2HGDH L3MBTL2 LACTB LAPTM4B LARGE1 LCN12 LDAH LDB1 LDHD LDLRAP1 LEKR1 LETMD1 LFNG LGR5 LIMA1 LIN54 LIPE LMBRD1 LMLN LMTK2 LNX2 LOC102724023 LPXN LRIG1 LRP11 LRP2 LRR1 LRRC17 LRRC28 LRRC37A3 LRRC49 LRRC8A LSM2 LSM6 LTA4H LUC7L2 LUC7L3 LURAP1 LUZP1 MACROH2A2 MAEL MAFG MAK MAMDC4 MAN1B1 MANSC1 MAP1LC3B2 MAP3K12 MAP3K15 MAP9 MAPK12 MAPKAPK5 MARCHF1 MARCHF2 MARCHF9 MBD4 MBNL2 MCCC2 MCEE MCF2L MCM3AP MCM6 MCM9 MDC1 MDH1B MDM4 MEAK7 MECR MED14 MED6 MEGF6 MEGF9 MEP1B MESD METAP1D METTL24 MFSD8 MGA MGARP MGME1 MIB1 MICA MICU2 MIF4GD MINDY2 MIS12 MKRN1 MKS1 MLX MLYCD MMAB MMD2 MMP24 MMP28 MNS1 MOB1B MORN4 MOV10 MPDZ MPHOSPH9 MPPE1 MRE11 MRI1 MRNIP MRPL15 MRPL2 MRPL32 MRPL45 MRPS25 MRPS6 MSH3 MSL1 MST1 MT-ATP6 MT-ATP8 MT-ND1 MT-ND2 MT-ND3 MT-ND4 MT-ND4L MT3 MTA1 MTA3 MTCH2 MTERF1 MTF2 MTFMT MTHFD1 MTMR1 MTMR4 MTR MUSK MVD MVK MYH7B MYO15B MYOT MZF1 NAA35 NAA40 NAAA NAALADL2 NAGLU NANOG NBPF11 NBPF12 NBPF14 NCAM2 NCKAP5L NCOA2 NCOA3 NDEL1 NDUFA5 NDUFAF7 NDUFS3 NEBL NEDD4L NEK8 NEMP1 NEURL2 NFASC NFATC2IP NFKBIL1 NGLY1 NHLRC3 NICOL1 NIPSNAP2 NKAIN4 NKTR NLRP7 NMD3 NMRAL1 NOMO2 NOMO3 NOS1 NPEPL1 NPIPB11 NPIPB12 NPIPB3 NQO1 NQO2 NR2C1 NRDE2 NREP NRG4 NRSN2 NSD1 NSDHL NSRP1 NSUN3 NT5C3A NTAQ1 NTNG2 NUDT19 NUDT5 NUDT7 NUFIP2 NUP133 NUP37 NUP42 NUP43 NUP54 NUP85 OARD1 ODAD3 ODF2 OGDHL OIP5 OPN3 ORC2 ORMDL1 OS9 OSGEP OSTF1 OVCH1 OVOL2 P2RX4 P3H2 PAAF1 PABPN1 PACS1 PALLD PAMR1 PAN3 PANK1 PAPOLA PAQR4 PAQR6 PARN PARP2 PARP6 PBRM1 PCBD2 PCDHB9 PCSK6 PCTP PCYOX1L PDCD2L PDCD6IP PDCL PDE1C PDS5B PDXDC1 PDZD8 PEA15 PEX11B PEX11G PFDN1 PGAM5 PGF PHF7 PHKG1 PIAS2 PIEZO2 PIGB PIGG PIGL PIGU PIGX PIGZ PIH1D1 PIK3CB PILRB PINLYP PIPOX PJVK PKIB PLA2G15 PLCD4 PLCG2 PLEKHB1 PLOD1 PLOD3 PLXNA1 PMFBP1 PNCK PNLDC1 PNN PNPLA1 PNPLA3 POFUT2 POLB POLR1E POLR3E POM121 POM121C POMT1 POMZP3 PON1 POP1 POU2F1 PPIE PPIG PPIH PPIL3 PPP1R13B PPP1R1B PPP1R2 PPP1R35 PRDM10 PRICKLE2 PRIMPOL PRKAA1 PRKCI PRKD1 PRMT7 PRMT9 PROCA1 PROCR PRPSAP2 PRXL2A PSMA3 PSMA5 PSMC1 PSMD5 PSMG1 PTDSS1 PTGES2 PTGES3 PTOV1 PTPDC1 PTPRE PTPRK PTS PXMP4 PYCR3 PYM1 QRICH2 QTRT1 RAB2B RAB34 RAB5A RAB6A RABEPK RANGAP1 RAPGEFL1 RAPH1 RASL10A RASSF4 RBKS RBL2 RBM3 RBM39 RBM4 RBMS2 RCL1 RCN2 RCOR1 RCOR3 RDH11 RDH13 RECK REPS1 REV1 RFLNA RFWD3 RFX2 RGMB RGS22 RHBDL2 RHOT2 RIC3 RILP RIMKLA RINT1 RIPK1 RLBP1 RMC1 RMI1 RMND5B RMP64 RNF111 RNF112 RNF121 RNF125 RNF138 RNF149 RNF168 RNF170 RNF212B RNF214 RNF34 RNF43 RNMT RNPEP RNPS1 ROBO3 RPL27 RPL34 RPL38 RPL7L1 RPLP1 RPRD2 RPS5 RPS6KB1 RRM1 RSPH14 RSRP1 RTCA RTF1 RTN1 RUFY1 S100PBP S1PR3 SAMTOR SANBR SAP130 SAP30L SAT2 SAXO1 SCART1 SCML1 SCN11A SCPEP1 SEC14L4 SEC23A SEC31B SEC63 SECISBP2 SEH1L SELENOF SELENOW SEM1 SEMA3B SEMA4A SEMA4C SENP2 SENP6 SEPSECS SERPINE3 SERPINF2 SESN3 SETDB1 SF1 SFXN2 SFXN4 SGSM2 SGTB SH2B1 SH3BGR SH3KBP1 SH3PXD2A SH3TC2 SHISA6 SHLD2 SIAE SIDT2 SIN3A SIRT2 SIRT5 SIX4 SKIDA1 SLC12A1 SLC16A3 SLC20A1 SLC22A4 SLC24A1 SLC25A14 SLC25A15 SLC25A26 SLC25A36 SLC25A46 SLC27A3 SLC2A4RG SLC2A9 SLC30A5 SLC31A1 SLC35D4 SLC35H1 SLC46A3 SLC49A4 SLC4A9 SLC51A SLC5A9 SLC7A1 SLC7A11 SLC7A5 SLC9A3 SLC9A8 SLC9A9 SLC9B1 SLCO1C1 SLF2 SLTM SMAD1 SMARCD2 SMIM14 SMIM19 SMIM30 SMIM8 SMN1 SMURF2 SMYD2 SMYD4 SNRK SNRNP35 SNRNP40 SNRPA1 SNX21 SNX3 SNX4 SOD1 SOS1 SOS2 SP140 SPACA9 SPAG8 SPAG9 SPART SPAST SPATA1 SPATA24 SPATA6 SPATA7 SPDYE16 SPDYE2 SPDYE3 SPDYE5 SPG11 SPG21 SPG7 SPI1 SPICE1 SPMIP2 SPON2 SPOP SPPL2B SPSB3 SPTLC1 SREBF1 SREBF2 SRGAP1 SRP54 SRRM1 SRSF11 SRSF2 SSPN ST13 ST18 STAG3 STARD13 STAT2 STIP1 STK32C STT3A STX1A SUCLA2 SUCO SUGT1 SULT1A1 SUMF2 SUN1 SUPT6H SUPV3L1 SYCE2 SYNPO2L SYP TADA2A TAF1 TAF11 TAF5 TAMM41 TARBP1 TATDN3 TBC1D19 TBC1D4 TBP TCEAL9 TCTN2 TCTN3 TELO2 TENT2 TENT5A TERF1 TERF2IP TET1 TEX10 TFB2M TFRC TGFB1 THAP6 THBS3 THNSL1 THRAP3 THSD4 THUMPD1 TIAM2 TIGD1 TIMM23 TIRAP TM2D1 TM7SF2 TM7SF3 TMC2 TMEM128 TMEM132B TMEM138 TMEM143 TMEM164 TMEM168 TMEM175 TMEM191C TMEM192 TMEM220 TMEM231 TMEM266 TMEM41B TMEM53 TMEM59 TMEM67 TMEM87A TMEM87B TMEM9B TMIE TMTC1 TMTC4 TMUB2 TMX3 TMX4 TNFRSF14 TOB2 TOM1L1 TOP3A TOP6BL TOX3 TOX4 TPM1 TPPP TPT1 TRAF4 TRAFD1 TRAPPC13 TRAPPC6A TRIB2 TRIM33 TRIM37 TRIM45 TRMT10B TRMT9B TRMU TRNT1 TRPC1 TSC1 TSC2 TSHZ1 TSNAXIP1 TSPOAP1 TSPYL4 TTC12 TTC23L TTC32 TTF1 TTI2 TTL TTLL3 TTLL5 TUBGCP5 TXNDC11 TXNDC15 TXNDC16 TXNRD3 TYW1 UAP1L1 UBAP2 UBE2D3 UBE2Q2 UBIAD1 UBL5 UBP1 UBR7 UBXN4 UEVLD UFL1 UNC13B UNC45A UNG UPF3B URI1 USF1 USO1 USP14 USP28 USP3 USP39 USP50 USP54 USP8 UTP23 VANGL2 VCF1 VDAC3 VIRMA VPS26A VPS35 VPS39 VSIG10 VWA3A VWCE WARS2 WASHC2C WASHC3 WBP1L WBP2NL WDHD1 WDR11 WDR20 WDR31 WDR37 WDR88 WDR90 WDR93 WFDC3 WHRN WSB1 XG XPA XRCC3 YES1 YJEFN3 YJU2B YME1L1 ZBTB48 ZC2HC1A ZC3H6 ZC3HC1 ZCCHC17 ZDHHC14 ZEB2 ZFAND3 ZFP37 ZFP64 ZFP69 ZFTA ZFYVE16 ZKSCAN1 ZMAT1 ZMIZ2 ZNF101 ZNF136 ZNF14 ZNF140 ZNF141 ZNF157 ZNF19 ZNF2 ZNF211 ZNF213 ZNF214 ZNF233 ZNF248 ZNF25 ZNF280D ZNF287 ZNF322 ZNF350 ZNF365 ZNF383 ZNF395 ZNF396 ZNF404 ZNF426 ZNF430 ZNF44 ZNF45 ZNF487 ZNF491 ZNF496 ZNF497 ZNF516 ZNF540 ZNF563 ZNF566 ZNF57 ZNF611 ZNF619 ZNF620 ZNF621 ZNF682 ZNF684 ZNF7 ZNF706 ZNF707 ZNF711 ZNF714 ZNF726 ZNF730 ZNF738 ZNF749 ZNF75A ZNF763 ZNF77 ZNF79 ZNF814 ZNF821 ZNF823 ZNF85 ZNF883 ZNRF1 ZRANB3 ZRSR2 ZSCAN1 ZSCAN5A ZSWIM7 ZZEF1

Column: 41467_2023_37437_MOESM18_ESM.xlsx-a_Astro_geneOverlaps-APOE
Caption: sAD, TREM2, and ADAD groups compared to controls (Supplementary Fig. 5 and Supplementary Datasets **15**)  Supplementary Dataset 15
Genes (148): ACOT4 ACTR8 AGPAT1 ANKRD52 ANO6 APOC1 ARHGAP26 B2M B4GALT3 BAHCC1 BOD1 BOLA1 C11orf71 C1GALT1C1 C1QL2 C6orf120 CD151 CD276 CD302 CDPF1 CHRNA4 CKAP4 COA3 CPEB3 CTSB CXCL16 DORIP1 DPM2 DPM3 DPP7 EDNRA ELK3 EMILIN1 EMP3 EVA1B FABP5 FAM3C FAM50B FAM89B FBXL15 FBXL20 FSTL3 GBP2 GCK GPAA1 GTF3C4 HIF3A HLA-B HLA-C HMGA1 HSPA13 HSPA5 IFIT5 IKBKG ISCU ISOC2 JAGN1 JTB KCNC4 KIAA1586 KLHDC8B LSM3 LSM5 MAGEH1 MANF METTL13 MGST1 MLF2 MRPL43 MRPL50 MRPL55 MRPS28 MSRB1 NAT14 NCBP2AS2 NECTIN1 NEDD9 NR2F2 OPRM1 PAXX PBDC1 PDPN PEMT PHF5A PIAS1 PIGO PLPPR2 PNMA1 POLR2G PPP1CA PQBP1 PTBP1 PTTG1IP RAB5IF RAPGEF5 RDH14 RER1 RHOC RIOX2 RNF126 RPL10 RPL10A S100A2 SAP18 SAYSD1 SELENOK SELENOM SFT2D3 SGSM3 SIGIRR SLC25A18 SLC25A6 SLC35A1 SLC35C1 SNAPIN SNRNP25 SNRPB SPCS3 SRI SSNA1 ST6GALNAC4 ST8SIA1 SURF4 SYVN1 TADA3 TAGLN2 TCEAL8 TEPSIN TFDP2 THTPA TMBIM6 TMED2 TMED9 TMEM101 TMEM115 TMEM121 TMEM126B TMEM259 TMEM54 TPGS1 TRMT10C TUBB2B UNC119B USB1 WRAP53 ZDHHC18 ZNF408 ZNF746

Column: 41467_2023_37437_MOESM18_ESM.xlsx-a_Astro_geneOverlaps-ADADvssAD
Caption: sAD, TREM2, and ADAD groups compared to controls (Supplementary Fig. 5 and Supplementary Datasets **15**)  Supplementary Dataset 15
Genes (1971): AAMDC ABCA1 ABCC10 ABCC3 ABCC5 ABCF3 ABCG1 ABHD10 ABHD11 ABHD14A ABHD14A-ACY1 ABHD17B ABHD3 ABHD6 ABLIM1 ACAA1 ACAA2 ACACA ACADM ACADVL ACAP1 ACAP3 ACAT1 ACAT2 ACBD4 ACBD5 ACKR1 ACKR2 ACKR4 ACOT1 ACOT2 ACOT6 ACOT9 ACSL6 ACSM6 ACTR1B ACTR6 ACVR2A ACYP1 ADAM15 ADAMTS16 ADAMTS7 ADAT2 ADCY1 ADCY7 ADGRE3 ADGRL3 ADH5 ADI1 ADM5 ADPRM ADSS1 AFAP1L2 AGAP1 AGBL3 AGBL5 AGL AGMO AHCYL2 AIFM1 AKAP10 AKAP19 AKIP1 AKR1A1 ALAD ALDH5A1 ALDH7A1 ALG5 ALG8 ALKBH4 ALMS1 ALOX12 AMMECR1 ANAPC5 ANGEL2 ANGPT2 ANGPTL4 ANK3 ANKDD1B ANKRD11 ANKRD18A ANKRD28 ANKRD35 ANKRD53 ANKUB1 ANO8 AOC2 AP3S2 AP4S1 AP5B1 AP5M1 APC2 APEX1 APOL3 APP APTX AQP11 ARB2A ARCN1 ARF5 ARG2 ARHGAP15 ARHGAP5 ARHGDIG ARHGEF16 ARHGEF38 ARL4C ARL6 ARMC10 ARMC12 ARMC8 ARMCX5 ART4 ARVCF ASAH2B ASAP1 ASB14 ASB16 ASB3 ASB4 ASF1B ASIC4 ASL ASNS ASPH ASPN ASRGL1 ASXL1 ATAD1 ATG14 ATP12A ATP13A3 ATP1A1 ATP2A1 ATP2B2 ATP2C1 ATP6AP2 ATP6V1E1 ATP6V1E2 ATP8B1 ATP8B2 ATRAID AUH AUNIP AURKA AVEN AXL B3GALNT1 B3GALT4 B4GALT6 B9D1 BARD1 BATF3 BAX BBC3 BBS2 BBX BCAS1 BCL2L2 BCLAF1 BDNF BHLHE40 BICD1 BID BLNK BLTP3B BMAL2 BMERB1 BMI1 BOD1L1 BOP1 BORA BPGM BPHL BPNT1 BRCA1 BRCC3 BRD1 BRD8 BRINP1 BRWD1 BRWD3 BTAF1 BTBD18 BTBD9 BTD BTG1 BTN3A1 BTN3A2 BTN3A3 C11orf58 C12orf56 C12orf60 C16orf86 C16orf89 C17orf75 C19orf73 C1orf146 C1orf87 C2CD5 C2orf68 C2orf72 C3orf18 C3orf49 C3orf70 C4orf33 C4orf51 C5orf34 C6 C6orf136 C6orf47 CA1 CABCOCO1 CABLES2 CACNA1I CACNB4 CACYBP CALB2 CAMKV CAPN7 CAPN9 CAPRIN2 CAPZA2 CARS1 CASD1 CASP6 CAV3 CAVIN4 CBR4 CC2D2A CCDC107 CCDC124 CCDC157 CCDC17 CCDC171 CCDC181 CCDC186 CCDC194 CCDC196 CCDC22 CCDC25 CCDC28B CCDC32 CCDC39 CCDC51 CCDC66 CCDC77 CCDC78 CCDC81 CCN5 CCNB1IP1 CCNC CCND2 CCNE1 CCNE2 CCNF CCNL1 CCNP CCNQ CCT3 CCT5 CCZ1 CD2AP CD4 CD47 CD9 CD99L2 CDADC1 CDC16 CDC23 CDC37L1 CDC40 CDCA4 CDH6 CDIPT CDK11A CDK20 CDK6 CDKN2D CDON CELA2B CELF3 CELSR3 CENPO CEP250 CEP295 CEP70 CEP78 CERS2 CERS6 CFAP263 CFAP68 CFAP69 CFAP96 CFAP97D2 CGAS CHAC1 CHAC2 CHAMP1 CHCHD7 CHD1L CHD5 CHKA CHL1 CHRAC1 CHRD CHRFAM7A CHRM5 CHRNA5 CHRNB1 CHST1 CHST14 CHST9 CIAO1 CIP2A CIRSR CKMT2 CKS2 CLCN6 CLDN15 CLDN20 CLDND1 CLEC11A CLEC2L CLK1 CNGB3 CNOT8 CNPY4 CNST CNTN2 CNTNAP4 COA1 COBL COCH COG1 COL10A1 COL11A1 COL19A1 COL24A1 COL28A1 COL4A3 COL6A6 COL9A2 COMMD4 COMMD6 COPS6 COPS7B COPS9 COQ2 COQ3 COQ6 COQ7 COQ8B COQ9 CORO1A CORO1C CORO6 COX20 COX7A1 CPB2 CPNE7 CPNE9 CPOX CPT1A CPT2 CPVL CRACD CREB1 CRELD2 CRK CRYBG1 CRYM CRYZ CSDC2 CSDE1 CSNK1D CSNK1G1 CSNK1G2 CSTF1 CSTF2 CTBP1 CTDSP1 CTHRC1 CTNND2 CTNS CTSL CTTNBP2 CTXN1 CUL2 CUL7 CWF19L2 CX3CL1 CXCL17 CXorf38 CYB561A3 CYB5B CYB5R1 CYBA CYP27A1 CYP2J2 CYP3A5 CYSTM1 DALRD3 DAP DARS2 DBF4 DBNL DBT DCAF11 DCAF16 DCDC2B DCLRE1C DCPH1 DCTN4 DCTPP1 DDB2 DDO DDRGK1 DDT DDX18 DDX20 DDX59 DDX60 DECR1 DEDD DEDD2 DENND1B DENR DEPDC4 DERL2 DEUP1 DFFA DGAT2L6 DHCR7 DHX16 DHX33 DHX35 DHX38 DIO2 DIPK1A DIS3L DLAT DLC1 DLG5 DLL1 DLST DMAC2 DMAC2L DMXL2 DNAAF2 DNAH10 DNAH17 DNAH2 DNAJB13 DNAJB9 DNAJC17 DNAJC19 DNASE2 DNM3 DNMBP DNTTIP1 DOK1 DOLK DPY19L2 DRAM2 DRC11 DRC3 DRC9 DRG1 DSEL DTD1 DTNBP1 DTX1 DTX4 DUOX1 DUS1L DUS3L DUSP11 DUSP7 DUSP8 DYNC2I1 DYNLL2 DYRK1B E4F1 ECI2 ECPAS EDA2R EDARADD EDDM13 EDEM2 EDIL3 EEIG1 EFCAB11 EFCAB13 EFHB EFNA1 EHHADH EI24 EIF2B2 EIF2S3B EIF3B EIF3D EIF4EBP1 ELF2 ELFN2 ELMO1 ELN ELP1 ELP5 EMC2 EMC3 EMC7 EMCN EMILIN2 EML4 EMX2 ENDOV ENPP2 ENPP3 ENTPD3 EPB41L4A EPB41L5 EPC1 EPHX2 ERAL1 ERCC3 ERCC6L ERGIC2 ERLEC1 ERLIN2 ERMAP ERO1A ERO1B ERP29 ESYT1 ETFDH ETNPPL ETV4 EXOC1 EXOC3 EXOC4 EXOC6 EXOG EXOSC1 EXTL2 EYA2 EYS F10 F8 FA2H FADS3 FAHD2A FAHD2B FAIM FAM120AOS FAM131B FAM13C FAM149B1 FAM151A FAM162A FAM181B FAM216A FAM217A FAM228A FAM229B FAM89A FANCA FASTKD1 FASTKD3 FBF1 FBLL1 FBN1 FBXL13 FBXL22 FBXL5 FBXO11 FBXO16 FBXO21 FBXO24 FBXO33 FBXO6 FBXW12 FCHO1 FCHSD2 FDFT1 FDXR FGD1 FGF22 FGF9 FGFBP3 FGGY FH FIBIN FJX1 FKBP10 FKBP5 FKRP FLI1 FLNC FLRT1 FLRT2 FMO2 FMO4 FMO5 FMR1 FN3K FN3KRP FNDC5 FNDC9 FOLH1 FOXG1 FOXJ1 FOXRED1 FOXRED2 FREM3 FRMD4B FRS2 FSAF1 FSD1 FSD2 FSIP1 FSIP2 FTL FTO FUNDC1 FUT2 FUT8 FUT9 FUZ FXYD1 FYB2 FYRD1 FZD4 GAA GABRA2 GABRA5 GABRG1 GADD45G GALK1 GATAD1 GCA GCNA GCNT7 GDAP1L1 GDF9 GDPD1 GDPD5 GEMIN2 GGACT GGCX GINM1 GIPC2 GJC2 GK3 GLA GLB1L GLCCI1 GLIPR1L1 GLMP GLS2 GLT8D1 GM2A GMPPB GNAO1 GNB1 GNB1L GNB4 GNB5 GNL3 GNRHR GOLGA3 GOLGA8A GORASP1 GPAM GPATCH3 GPI GPIHBP1 GPR137 GPR137C GPR82 GPSM2 GPX2 GPX7 GRAMD1C GREB1 GREM1 GRID2IP GRIN1 GRIN2D GSDMD GSN GSTA4 GSTK1 GSTM3 GSTT2B GTF2H2 GTF3C3 GTPBP1 GTPBP3 GUCY2C GXYLT1 H3-3B H4C5 HARS2 HAUS2 HAUS8 HAX1 HCRT HDAC10 HDDC3 HDHD3 HEATR4 HELZ HEPH HEPN1 HERC1 HERC4 HERPUD2 HES1 HES4 HES5 HES6 HEXIM1 HEXIM2 HEY1 HFE HIBCH HIF1A HILPDA HIVEP3 HMG20A HMGCLL1 HMGN1 HMGN4 HMGN5 HMGXB3 HMMR HNRNPM HNRNPU HOOK2 HPS4 HRH3 HS2ST1 HSBP1L1 HSD11B1 HSD17B11 HSD17B6 HSDL2 HSF2 HSPA1A HSPA1B HSPA4 HSPA6 HSPA9 HSPB8 HTR2B HTRA1 HUNK HYAL2 HYPK IAH1 IARS1 ICAM3 IDI1 IDNK IDUA IER3 IFFO1 IFI27L1 IFIT3 IFNGR2 IFT22 IFT81 IGSF10 IGSF6 IL12RB2 IL18 IL1RAPL1 IL33 IL5 IL6R IL7 ILK IMP3 IMPA1 IMPA2 IMPACT ING5 INKA2 INPP1 INTS12 INTS14 INTS15 INTS8 IP6K2 IPMK IQSEC1 IQUB IREB2 ISOC1 ITGA6 ITGA9 ITM2B ITM2C JAK1 JAM3 JRKL JUNB KALRN KAT5 KATNA1 KATNBL1 KBTBD12 KBTBD2 KBTBD4 KCNAB3 KCNB1 KCNH8 KCNIP1 KCNJ13 KCNJ8 KCNK1 KCNQ2 KCNT1 KCNT2 KCTD18 KCTD2 KDM8 KHDRBS1 KIAA0232 KIAA1549 KIF20B KIF26B KIF3A KIF4A KIF5C KIF9 KIFBP KIFC2 KIRREL3 KITLG KLHDC1 KLHL25 KLHL8 KLK14 KMT2B KPTN KRABD5 KRAS KRTCAP3 KYAT1 LAIR1 LAMTOR4 LAPTM4A LAPTM5 LASP1 LAT LCA5L LCLAT1 LDHAL6A LENG8 LENG9 LGALS1 LGALS9 LGI4 LHFPL2 LHFPL3 LIFR LIMCH1 LIMS2 LIN52 LIN7B LINGO1 LIPH LMX1B LOXL3 LPAR6 LPCAT3 LRP12 LRP1B LRP6 LRRC19 LRRC27 LRRC40 LRRTM1 LRTM1 LSS LTBR LUZP2 LXN LYG2 M6PR MACO1 MAD2L1BP MADCAM1 MAGED2 MAGEF1 MAGOHB MAIP1 MAK16 MAML3 MAMSTR MAN2A2 MAOA MAP10 MAP2 MAP3K8 MAPDA MAPK1 MAPK3 MAPK7 MAPK8 MAPK8IP2 MARCHF8 MARVELD3 MASP2 MATCAP1 MAX MAZ MBD3 MBOAT7 MBP MBTPS2 MC1R MCAT MCCC1 MCFD2 MCMBP MCMDC2 MCRIP1 MCRS1 MCUR1 MDH1 MDM2 MED10 MED13L MED21 MED23 MED9 MEIOC METAP2 METTL15 METTL17 METTL25B MFN1 MIA2 MICU3 MIEF2 MIPEP MKNK1 MKNK2 MKRN2OS MLANA MLH3 MLLT10 MMACHC MMD MMP16 MMP25 MMS19 MMS22L MMUT MOBP MOGAT1 MOGS MON2 MORN1 MOSPD1 MOSPD3 MPG MPP1 MR1 MRM2 MROH9 MRPL16 MRPL28 MRPL39 MRPL46 MRPL49 MRPS18B MRPS7 MRRF MRS2 MSH6 MSMO1 MT-CO2 MT-CO3 MT-CYB MT-ND5 MTARC2 MTCP1 MTERF4 MTHFS MTIF3 MTM1 MTMR3 MTREX MTRF1L MUS81 MUTYH MYEF2 MYH10 MYH11 MYH3 MYL11 MYL6B MYO7A MYRF MYT1 NAA11 NAA16 NAGPA NAIF1 NAPEPLD NARF NASP NAV1 NBPF19 NBPF26 NCAPG2 NCBP3 NCK1 NCOA1 NCOR1 NCR3LG1 NDP NDUFA3 NDUFAF1 NDUFB5 NDUFB7 NDUFC2-KCTD14 NDUFS4 NDUFV1 NECAP1 NEDD1 NEFH NEFM NEIL1 NEK3 NEK5 NEK9 NEMP2 NEO1 NES NEUROD2 NFAT5 NFATC3 NFATC4 NFE2L3 NFIB NFRKB NIF3L1 NIPSNAP1 NIPSNAP3B NIT1 NIT2 NKIRAS1 NKX2-2 NLGN3 NLN NLRC3 NLRC4 NLRX1 NME3 NME4 NNT NOL4L NOP56 NOS1AP NOSIP NOX5 NOXA1 NPDC1 NPFFR1 NPIPB15 NPIPB4 NPM1 NR4A2 NRBP1 NRBP2 NRDC NRG2 NRG3 NRN1 NRP1 NRXN2 NSD3 NSMCE1 NSUN7 NT5C NT5M NTHL1 NTMT1 NUBP1 NUDC NUDT12 NUDT13 NUDT2 NUDT22 NUDT6 NUF2 NUMA1 NUMB NUP188 NUP35 NUP50 NUP58 NXPE1 NXPH1 NYAP1 OBSL1 OCEL1 ODR4 OGFOD3 OGFR OLAH OMD OPA1 OPLAH ORC6 OSBPL11 OSBPL1A OSBPL2 OSBPL3 OSGEPL1 OTUB1 OXSM P2RY12 P2RY14 P3H1 P4HA3 PACSIN2 PACSIN3 PAFAH2 PAG1 PAICS PALM2AKAP2 PANX2 PAPOLG PAPPA PAPPA2 PAQR3 PARP14 PARP3 PARPBP PAX8 PBX2 PBX4 PCBP1 PCBP4 PCDHB13 PCDHB14 PCGF3 PCMTD1 PCNX1 PCSK5 PDC PDCD1LG2 PDE2A PDE5A PDE6B PDE6C PDE8B PDGFA PDGFC PDGFRB PDGFRL PDHA1 PDHB PDIA2 PDIK1L PDK1 PDLIM3 PDZD9 PDZK1 PDZRN3 PEBP4 PER3 PEX1 PEX11A PEX7 PFKFB2 PFN1 PFN4 PGAP3 PGM1 PGM2 PGP PHACTR2 PHC1 PHF11 PHIP PHKA1 PHLPP2 PHTF1 PHTF2 PHYHD1 PHYKPL PI15 PIAS3 PIGA PIGC PIGH PIGN PIK3C2A PIK3IP1 PIK3R5 PINK1 PIP4K2C PIP5K1A PIP5K1C PIR PJA2 PKD1L3 PKD2L2 PKP4 PLA2G12A PLA2R1 PLAA PLBD1 PLD1 PLEKHA7 PLEKHD1 PLEKHG2 PLEKHG4B PLEKHO1 PLET1 PLIN2 PLIN5 PLN PLPP3 PLPPR1 PLPPR5 PLSCR4 PMS2 PNKD PNKP PNMA6A PNPLA7 POC5 PODN POLD4 POLE2 POLH POLI POLM POLR1G POLR2C POLR2L POLR3F POLR3GL POMK PON2 PPA1 PPAT PPCS PPFIA1 PPIF PPL PPM1D PPM1F PPOX PPP1R3E PPP1R9A PPP2CB PPP2R3A PPP3CB PPP3CC PPP4R3B PPP4R4 PPT1 PPWD1 PRAG1 PRDX4 PRKAG2 PRKCQ PRKCSH PRKD2 PRKD3 PRLR PRMT3 PRODH PROS1 PROSER2 PROX1 PRPF4 PRPF8 PRPS1 PRR14L PRR36 PRSS51 PRXL2C PSAT1 PSD PSEN2 PSMC2 PSMC4 PSMG4 PSPN PTCH1 PTCHD4 PTN PTP4A3 PTPN1 PTPN7 PWP1 PXK PZP QNG1 QPRT QTRT2 R3HCC1L R3HDM4 RAB11A RAB11FIP5 RAB13 RAB1A RAB26 RAB32 RAB33B RAB39A RAB3D RAB6B RAB8A RABGAP1 RABGGTA RABGGTB RACGAP1 RAD23B RAD51C RAD52 RAD54L2 RAI1 RANBP1 RANBP9 RANGRF RAP1GDS1 RARG RARRES1 RASA1 RASD1 RASD2 RASGRP1 RASSF7 RBFOX2 RBL1 RBM20 RBM43 RBM45 RBM4B RBP2 RDX RECQL REEP5 REL REN RERG REV3L REX1BD REXO5 RFC1 RFC2 RFT1 RFX8 RFXANK RGL2 RGPD1 RGR RGS20 RHBDD1 RHBDD3 RHD RHOB RHOBTB2 RHOT1 RHOU RIC1 RICTOR RIDA RIGI RIMKLB RIMS3 RING1 RIPOR3 RITA1 RLF RLIG1 RMDN3 RNF13 RNF14 RNF146 RNF20 RNF213 RNF215 RNF216 RNF32 RNH1 RNPC3 ROGDI ROM1 RP9 RPA3 RPAP2 RPL13A RPL28 RPL32 RPL35 RPL36 RPL36A-HNRNPH2 RPP25L RPP38 RPS20 RPS3A RPS8 RPUSD1 RPUSD2 RRP8 RRP9 RSPH9 RTCB RTN4IP1 RUVBL2 RWDD2A RWDD2B RXRB S100A10 SALL3 SAMD12 SAP30BP SAR1B SARNP SART3 SASS6 SBNO1 SC5D SCAF8 SCAI SCARF1 SCG3 SCGB2B2 SCIMP SCLT1 SCMH1 SCN3B SCNM1 SCP2 SCRN2 SCRN3 SCRT1 SCUBE3 SCYL2 SCYL3 SDE2 SDF2 SDHAF4 SDK2 SDR42E2 SDS SEC13 SEC14L2 SEC23IP SEC61A2 SELENBP1 SELENOS SEMA4B SEMA4G SEMA6D SENP5 SENP8 SEPTIN1 SEPTIN10 SERPINB1 SERPIND1 SERPINE1 SERPINH1 SESN2 SETD4 SETDB2 SEZ6L SF3B3 SFRP2 SFTPD SFXN1 SGPP1 SGSH SH2D3C SH3BGRL3 SH3GL3 SHARPIN SHISA5 SHISAL2A SHOC1 SHROOM3 SHROOM4 SHTN1 SIRAL1 SIRT3 SKA2 SLBP SLC12A6 SLC12A7 SLC13A4 SLC13A5 SLC14A1 SLC15A4 SLC17A5 SLC18B1 SLC19A3 SLC1A2 SLC24A2 SLC24A3 SLC24A5 SLC25A12 SLC25A13 SLC25A20 SLC25A35 SLC26A5 SLC26A8 SLC28A2 SLC29A2 SLC29A4 SLC2A14 SLC35A2 SLC35A5 SLC35B1 SLC35B2 SLC35B3 SLC35D2 SLC36A4 SLC37A4 SLC38A4 SLC39A10 SLC39A13 SLC3A1 SLC48A1 SLC4A4 SLC50A1 SLC60A2 SLC66A3 SLC68A1 SLC6A11 SLC7A6OS SLC9A6 SLC9A7 SLF1 SLFN12 SMAD6 SMAP1 SMARCC1 SMC1B SMCHD1 SMG7 SMIM10 SMIM35 SMOX SNAI3 SNAPC5 SNF8 SNRNP200 SNRNP70 SNRPD1 SNRPF SNTG1 SNW1 SNX19 SNX24 SNX8 SON SORBS1 SOX10 SOX13 SP4 SPACA5 SPACDR SPAG1 SPARCL1 SPATA18 SPATA21 SPATA22 SPATA4 SPATA6L SPATC1 SPATS2L SPCS2 SPDYE2B SPEF2 SPIN4 SPINDOC SPINK13 SPINK8 SPOCK3 SPP1 SPPL3 SPRTN SPSB2 SPTLC2 SQLE SRCAP SRCIN1 SRD5A3 SRPX2 SRR SRSF5 SRSF7 SRSF8 SSC4D SSR2 ST3GAL1 ST3GAL5 ST3GAL6 ST6GALNAC3 STAG1 STAMBPL1 STAP2 STARD4 STEAP2 STK16 STK24 STK40 STKLD1 STN1 STOM STPG4 STRADB STRN3 STS STX12 STX19 SUCLG2 SUDS3 SUMF1 SUSD5 SWAP70 SWSAP1 SYCE1L SYCP2L SYCP3 SYNC SYNGAP1 SYNPO SYT2 TAB1 TAC4 TADA1 TAF15 TAF1C TAF1D TAF2 TAF3 TAF5L TAF8 TAOK3 TAPBPL TARS3 TBC1D10A TBC1D25 TBC1D31 TBCC TBCCD1 TBCD TBK1 TCAP TCEAL3 TCEAL6 TCF7L2 TCP11L1 TCTA TDG TDRP TEFM TEKT3 TENT4B TESK2 TET2 TEX46 TFIP11 TFPT TGFBR2 THSD1 THSD8 TIMCC TIMM8B TINCR TINF2 TIPRL TK2 TLCD1 TLCD3A TLCD4-RWDD3 TLCD5 TLN2 TM9SF3 TMBIM1 TMC4 TMCO1 TMED1 TMEFF2 TMEM100 TMEM129 TMEM139 TMEM150C TMEM151A TMEM160 TMEM176B TMEM179B TMEM185A TMEM198 TMEM204 TMEM209 TMEM216 TMEM223 TMEM237 TMEM240 TMEM254 TMEM255B TMEM273 TMEM41A TMEM43 TMEM62 TMEM79 TMPRSS11A TMPRSS11D TMPRSS5 TNFRSF11B TNFSF13B TNKS2 TNS2 TOE1 TOGARAM1 TONSL TP53INP1 TPCN1 TPK1 TPMT TPTEP2-CSNK1E TRAF2 TRAF3IP2 TRAPPC11 TRAPPC5 TRDN TRIM13 TRIM22 TRIM26 TRIM3 TRIM35 TRIM65 TRIP12 TRMO TRMT10A TRMT2B TRMT61B TRPT1 TSBP1 TSC22D4 TSEN15 TSEN54 TSHR TSHZ3 TSPAN17 TSPAN18 TSPAN31 TSPAN6 TSPAN7 TSR1 TSSK3 TSTD2 TSTD3P TTC14 TTC21A TTC23 TTC34 TTC8 TTLL4 TTN TUBGCP2 TULP3 TUT4 TVP23B TYMP TYMS TYW5 UBA52 UBAC1 UBAC2 UBB UBE2E2 UBE2G2 UBE2J1 UBE2Z UBE3A UBTD2 UBXN8 UCP3 UFSP2 UGT8 UHRF1 UHRF2 UIMC1 ULK2 UNC5CL UPF3A UROD USE1 USHBP1 USP18 USP27X USP33 USP37 USP43 USP44 USP49 VAMP4 VARS2 VAT1 VEGFB VEPH1 VEZT VILL VPS11 VPS13A VPS28 VTI1A VWC2 VWF WAPL WASF2 WBP4 WDPCP WDR12 WDR64 WDR75 WHR1 WIF1 WIPI1 WNK3 WRN XIRP2 XPC XPO4 XRCC2 XRRA1 XTBD1 XYLT2 YARS1 YBEY YEATS2 YEATS4 YIPF6 YWHAG ZBED3 ZBED8L ZBTB25 ZBTB32 ZBTB43 ZBTB8A ZC2HC1C ZC3H14 ZCCHC9 ZDHHC1 ZDHHC16 ZDHHC20 ZDHHC24 ZDHHC4 ZFAND1 ZFAND2A ZFAND4 ZFP14 ZFP30 ZFPM1 ZGRF1 ZHX2 ZIC1 ZIC4 ZIM2 ZKSCAN3 ZKSCAN4 ZKSCAN7 ZMYM2 ZMYM5 ZMYND10 ZMYND12 ZMYND19 ZNF100 ZNF106 ZNF107 ZNF135 ZNF142 ZNF143 ZNF146 ZNF16 ZNF18 ZNF197 ZNF20 ZNF207 ZNF235 ZNF254 ZNF257 ZNF26 ZNF276 ZNF302 ZNF318 ZNF326 ZNF331 ZNF335 ZNF33B ZNF34 ZNF358 ZNF367 ZNF384 ZNF391 ZNF428 ZNF43 ZNF431 ZNF438 ZNF439 ZNF440 ZNF446 ZNF467 ZNF480 ZNF486 ZNF490 ZNF492 ZNF529 ZNF536 ZNF552 ZNF562 ZNF565 ZNF584 ZNF585B ZNF596 ZNF606 ZNF622 ZNF623 ZNF624 ZNF641 ZNF654 ZNF658 ZNF66 ZNF669 ZNF678 ZNF681 ZNF689 ZNF699 ZNF703 ZNF708 ZNF728 ZNF737 ZNF76 ZNF766 ZNF789 ZNF804A ZNF829 ZNF830 ZNF836 ZNF837 ZNF839 ZNF846 ZNF850 ZNF862 ZNF98 ZNRF2 ZNRF3 ZP3 ZRANB2 ZSCAN12 ZSCAN18 ZSCAN21 ZSCAN9 ZSWIM5 ZUP1 ZW10

Column: 41467_2023_37437_MOESM18_ESM.xlsx-a_Astro_geneOverlaps-ADADvsCO
Caption: sAD, TREM2, and ADAD groups compared to controls (Supplementary Fig. 5 and Supplementary Datasets **15**)  Supplementary Dataset 15
Genes (454): AAGAB ABHD1 ABHD13 ACO2 ACSM5 ADAM28 ADAMTS12 ADAMTS18 AFF1 AGAP6 AGBL4 AGO1 ALKBH1 ALS2CL AMDHD2 ANAPC2 ANKFN1 ANKRD13A ANKRD36B AP1B1 AP2A1 APMAP AR ARHGAP33 ARID3B ARID5B ARIH2 ARL3 ARL9 ARMH1 BAD BAIAP3 BAZ1B BHLHE40 BLID BMAL1 BRMS1 BTF3L4 C10orf143 C12orf43 C16orf96 C19orf44 C1QTNF4 C1orf174 C1orf35 C2 C2orf76 C4orf46 C9orf85 CA2 CACNA1H CAMLG CBS CBY1 CCDC102A CCDC3 CCDC6 CCER2 CDC42 CDC42EP4 CDH23 CDH3 CFAP410 CFLAR CHAF1A CHRNA10 CHST10 CIAO2A CINP CKMT1B CLASP2 CLDN4 CLEC12A CLTA CMTR1 CNN3 CNOT6 CNPY1 COL25A1 COL27A1 COL4A5 COLGALT2 COLQ COPG1 CPPED1 CPSF7 CRB1 CRIPT CSE1L CSF1 CSNK1E CTBP2 CTNND1 DCP2 DCT DDI2 DENND2B DET1 DGCR8 DIPK1B DIRAS3 DIXDC1 DNAAF9 DNAJC16 DNAJC30 DOK7 DPH1 DRD4 DUSP3 DYM ECHDC2 EDC3 EEIG2 EFNB3 EIF2B1 EIF5A ELMOD3 EMC9 EMD EML3 ENKD1 EPCAM ERBIN ERCC2 EXO5 EXT1 EZH1 FAAH FADD FAM153A FAM169A FAM171A2 FBXL16 FER1L5 FHL3 FNDC10 FREM1 FTCDNL1 GALNT8 GARNL3 GATAD2B GGCT GLDC GLRB GNAZ GOLGA6L4 GP6 GPATCH1 GPC2 GPR173 GPR39 GPS1 GRB2 GRIA2 GSTO2 GTF3C1 GZMM HEATR3 HECTD3 HELZ2 HIC1 HLTF HMGB3 HP1BP3 HRH4 HSDL1 IFT52 IL10RB IL16 IL17RE IL4R ILRUN INPP5J INTS3 IRS2 ISG20L2 ITGA5 ITIH4 JAKMIP3 JUND KCMF1 KDM5D KIF11 KLF9 KLHDC10 KLHL13 KLHL2 KPNB1 LANCL1 LANCL2 LCMT1 LIMK1 LINC02210-CRHR1 LPGAT1 LRRC37A2 LRRC61 LRRK2 LSMEM1 LTC4S LUC7L LVRN LYLDT1 MACROD1 MALT1 MANEAL MAP3K19 MAP3K3 MARF1 MATR3 MAU2 MCF2L2 MCM4 MED8 MFN2 MKRN3 MLF1 MORN3 MRGPRF MTFR1L MXD3 MYH15 MYO6 MYO9B N4BP2L1 NAA25 NACAD NANS NAP1L4 NBPF20 NDE1 NDRG4 NEU3 NGDN NKAIN1 NOL9 NOMO1 NOTUM NOXRED1 NPAS2 NPC1L1 NPNT NUCKS1 NUP155 NUP214 NUP98 NUS1 NUTF2 NVL ODAD2 ODAPH OLFML2B OR7C1 OSBP OSBPL5 P4HA1 PACRGL PAFAH1B2 PALB2 PARP11 PARVG PATL2 PATZ1 PCDHB3 PCDHGA1 PCYT2 PDGFRA PDK4 PDPR PDS5A PELP1 PEX5 PHF12 PHLDB3 PIBF1 PIK3AP1 PITRM1 PLAGL1 PLEKHF2 PMEPA1 PMPCB PNMA3 POGZ POLA2 POLG2 POLL POLR2A PPIL2 PPP1R21 PPP1R26 PPP6C PRCC PRKRIP1 PRPF38B PRRX1 PRTFDC1 PSMD13 PTK7 PTPN13 PTPRG PUM1 PWWP2B RAB23 RABEP1 RABGEF1 RABL2B RAD9B RAMP1 RASEF RASGEF1A RASSF3 RBM25 RBMX2 RBSN RCBTB1 RCC1L RECQL4 RGMA RIOK3 RMND5A RNF115 RNF135 RNF38 RP1 RP2 RPL18A RPL3 RPRD1B RRH RXYLT1 SAMD10 SAMD4A SAMM50 SARM1 SCAP SDC4 SEC11A SELENOI SEPTIN4 SGF29 SH3BP2 SH3PXD2B SHANK2 SIK3 SIRT1 SLC12A3 SLC14A2 SLC25A21 SLC25A33 SLC27A6 SLC2A5 SLC4A8 SLC67A1 SLC6A16 SLC71A1 SLC71A2 SLC7A2 SLC7A6 SLC9A5 SMG9 SMIM10L2B SNIP1 SNORC SNRPN SNX31 SOCS7 SOX12 SP1 SPATC1L SPESP1 STARD9 STEEP1 STK11IP STK31 STRBP SUPT5H SYNCRIP SYNDIG1L SYNM SZRD1 TANGO2 TCEA3 TDRD3 TEKTIP1 TERB1 TEX36 TEX9 TFAP2E TFB1M THG1L TIMP3 TKT TLR5 TMEM107 TMEM156 TMEM17 TMEM94 TOGARAM2 TP53INP2 TRAM1L1 TRAPPC6B TRIM41 TRIM62 TRIM66 TRIP4 TRPC4AP TTLL6 TXNIP TYW1B UBA7 UBE2G1 UBN1 UMPS UNC80 UPK2 URB2 USP11 USP42 UTP18 UVSSA VAPB VAX2 VKORC1L1 VPS37B VPS4A VPS52 VSX1 WASHC1 WDFY2 WDR54 WDR70 WDTC1 WSCD2 XKRX XRCC6 ZC3H8 ZCWPW1 ZNF311 ZNF324B ZNF418 ZNF449 ZNF469 ZNF48 ZNF518A ZNF554 ZNF609 ZNF668 ZNF775 ZNF780A ZNF865 ZNF90 ZNFX1 ZNG1E ZNHIT3 ZYG11B

Column: 41467_2023_37437_MOESM18_ESM.xlsx-b_Mic_geneOverlaps-ADADvsCO_ADADvssAD_APOE
Caption: sAD, TREM2, and ADAD groups compared to controls (Supplementary Fig. 5 and Supplementary Datasets **15**)  Supplementary Dataset 15
Genes (6): CSF2RA FAM177B HSPA1B LGALS3 PTPRB RHBDF2

Column: 41467_2023_37437_MOESM18_ESM.xlsx-b_Mic_geneOverlaps-ADADvssAD_APOE
Caption: sAD, TREM2, and ADAD groups compared to controls (Supplementary Fig. 5 and Supplementary Datasets **15**)  Supplementary Dataset 15
Genes (17): ASCC3 BCL2L1 GATAD2A GOLGA8B HSPA1A INTS12 IPO7 ITGAM NEK6 NR3C1 POFUT2 PPIL1 PTPRE TMEM87A TMX4 UTP4 VPS16

Column: 41467_2023_37437_MOESM18_ESM.xlsx-b_Mic_geneOverlaps-ADADvsCO_TREM2vsCO
Caption: sAD, TREM2, and ADAD groups compared to controls (Supplementary Fig. 5 and Supplementary Datasets **15**)  Supplementary Dataset 15
Genes (9): CLDN12 EIF3G MYRFL RAC1 RPL3 RPS18 SLC26A3 SLC41A1 ZFC3H1

Column: 41467_2023_37437_MOESM18_ESM.xlsx-b_Mic_geneOverlaps-ADADvsCO_APOE
Caption: sAD, TREM2, and ADAD groups compared to controls (Supplementary Fig. 5 and Supplementary Datasets **15**)  Supplementary Dataset 15
Genes (12): ADAMTS17 ANKRD17 BRPF3 CDK17 CFAP74 COQ5 POLR1C PRDM11 QRICH2 SIRT7 STARD13 TSHZ3
